Paper: PMC12494647 (part 6 of 8)
Source: Rummagene, which extracts columns of genes from supplementary tables. Genes are given as human symbols even where the study used another organism, and not in the table's order.

Column: 10519_2025_10233_MOESM1_ESM.xlsx-S17_fetal_effects_pw-Unnamed_1
Genes (1434): GSTM1 ENTPD6 SHBG ACOT8 DUSP28 REG3A NME4 CDH17 CDNF GUSB WARS1 HTN3 OLR1 CD7 VPS26A PCYOX1 ARFIP1 SPART FCN1 PSG7 TAX1BP3 HGD KL C1QTNF5 TMEM106B ZYX EFNB2 PPA2 CSRP1 AS3MT MSMP SFRP1 FH TMEM9 ATXN3 IGDCC4 RAB31 IFNL3 UNC5C MGAT2 RNASE2 DEFB1 RRM2B CAMK2D RAB6B KLK13 TNFRSF6B VWC2 PIP NMB SEMA6B C1R COLEC11 DARS1 KLC1 MAPK13 IL1R1 IFNGR2 IFNGR1 RSPO1 C1QTNF3 LY9 CD36 MET EPO SERPINE1 RAB21 NT5C3A FCRL4 SH3BP2 SBDS DNAJA4 TNFAIP6 FOXO3 HSF1 KNG1 BPIFB1 MFAP4 ITPA CCL23 XXYLT1 CBLN4 WFDC2 TMEM132A VNN2 RHOC NIT2 MYOM2 MANSC1 PCNP GATM PRSS1 CCL27 IL27RA UGDH CHST12 SERPINA5 APOB KIRREL2 PHPT1 IHH EPHA4 NAPG CD72 NPL S100A16 LEFTY2 ST8SIA6 HP CREB3L4 ADH6 HINT1 DECR2 ASPH PTEN CPLX1 KLK3 YWHAB NFKB1 EIF2B1 PSAPL1 ALKBH3 HPCAL1 C6 NDRG3 FAM171B RPN1 PTK7 CACNA2D3 FYN UGT1A6 REG4 CA6 SPOCK2 TCN2 AGT PLEKHA7 BCHE PGM2 FGL2 CRISPLD2 CHMP2B MANBA GPX7 COMT CAT PTPRU CLSTN2 MRC2 LYPD3 RBP4 SULT2A1 LMAN2 DNER ANXA2 HAPLN1 STAT3 ADGRE2 TNFAIP3 GCKR ARSA UCMA COL1A1 NOTUM NFASC GSS PDE5A CRNN POFUT1 APMAP BIN1 SERPINA1 PNP DCTD ADI1 CLEC3B STAMBPL1 INSR JUND UBXN2B PARK7 COL18A1 LOXL3 APEX1 POLM APOL3 BID IBSP MSR1 LINGO1 KLB TNFRSF19 SIAE GORAB FGR BMP7 SCARF2 KIAA2013 ACYP2 ENO2 ACBD7 HYAL1 PRSS57 MTMR6 BRSK2 MAP2K3 SLPI SPINK1 PMVK COL28A1 MRC1 SERPING1 FLRT3 GPT LRPAP1 NLGN2 THBS2 CPB2 SNPH FABP2 CA11 MTFR1 LGALS4 CAPG RSPO4 MOB1A ART3 PLA2G7 BDH2 THBS4 MATN4 CHI3L2 GP5 METTL24 MVD NAXE OPCML RETN ERLEC1 GSTO1 FHIT EGLN1 PECR FBP2 H6PD KIAA1549L ENO3 LRIG1 ATRN FUT8 SUMO3 ST3GAL1 DSCAM PRSS22 TWSG1 C1QTNF9 MTPAP RTN4IP1 IL17B DNPH1 ENPP2 PRKCSH ST6GALNAC6 FETUB ISCU CD300C TGM3 CCL22 CPM NT5DC3 THG1L ANKRD27 GFRA2 GUK1 CRIPTO DCXR SUB1 LYPLAL1 SNUPN LIMA1 CNN1 SERPINB13 BMP1 PLAT LTF ITLN1 NSF LUM OXT EBI3 NRCAM CXCL9 PGM1 FAM234B CNTN2 LGALS8 PRMT3 SPHK2 RABEPK NRXN3 MFNG PRTN3 PLCG1 CD46 EPHB2 TCL1A TPP1 PDK1 AOC1 LGALS9 HAVCR2 CR1 PLOD3 MPPED2 EPHA10 CRAT S100A14 LDHB GBP1 SVEP1 ESM1 SPARC PCSK9 PF4 VWF DLK2 HTATIP2 SLITRK6 APP IL6R TNR ISOC1 PDGFRL C7 CCDC134 LAG3 TNFSF14 IDH1 F5 B3GNT2 ROR2 LCP1 ATOX1 ZG16B OLFM1 ALDH1A1 AGAP2 LCT PC MMP12 CETN3 GFRA1 ANXA11 PATE4 MANF CDON S100A12 ACBD6 CST1 FBP1 VTN GLRX3 IFNAR1 CST4 DNAJC17 IL22RA2 PPFIA1 GLO1 ADH4 RSPO3 GBP2 NISCH EPHA5 ABL2 MATN3 APCDD1 ACP1 CRTAC1 TALDO1 MAPK3 TFF1 NUDT5 IL17RD KRT5 FAS WBP2 EPHA2 THBS3 GIP PNLIPRP1 RAP1GDS1 COL10A1 PGLYRP1 DDC LDHC DEF6 MAGI2 GALNT3 CERT1 ELANE IFNLR1 HIBCH CST7 INHBB THYN1 FAM162A IGLL1 CCL4L1 PKDCC SHH HABP4 STC1 DAPP1 FSTL4 DOK2 SPP1 MAP3K3 PLOD2 HNRNPAB CELA2A FMOD OLFM2 TCEA2 AKR7A2 CCL17 CHGA HDGF ENDOU MDGA2 GZMM SERPINB1 ENTPD1 SOD3 OLFML3 CAMP DTD1 MAN2B2 FOLR3 SLAMF7 CBL FGFBP3 NNMT CTSE RPIA FCGR3A TARS1 CHST9 FAM3D FKBP2 B3GALT6 KLRB1 TRDMT1 MYORG PMM2 LYN DNAJC30 SPATA20 TIMD4 POLI TEK TK2 NPW IDI2 DNAJB14 CHL1 PDE4A HEXIM2 ROBO2 CTRB2 KRT1 PKP2 IL10RB CST6 ADGRF5 PLXNB2 PSAP COMP IRF2 CNDP1 PLXNC1 ASRGL1 PSG5 CSF1R DMKN IL36R PLTP NT5C3B F10 TNFRSF1B SEZ6L CD5L ACVRL1 PLXNA1 ASPN SCARA5 SH3GLB2 PRSS27 GAS6 RPS6KA1 FGFRL1 GNMT NTRK3 ALDH2 FBLN1 SERPIND1 KLK10 ANG METAP1 EPHB6 TNFSF13B RALB PZP LCN2 ISG15 TPSB2 PXYLP1 TFF3 FGL1 CYB5A NUDT9 RECQL DSC2 ACADM CNPY3 LGALS3 POGLUT3 REG1A PLA2G12B CLN5 LGR4 ICOSLG KREMEN1 NPPA ALAD ANXA4 RGMB CREG1 ERAP2 ATP1B2 CD160 GDF7 MMP8 MESD ADSS1 GLIPR1 FTL CCN4 IRF3 IGFBP3 IGFBP5 SECTM1 APOA4 EFS CST5 CROT EIF1AD CHST4 LACRT CXCL6 GNPNAT1 PLEKHA1 VWA2 PLCG2 FLII PPIE APLP2 DCTPP1 ARSB C1QL1 TMEFF1 BMPER UBLCP1 APOF ARHGAP45 CRTAM MRE11 CCL15 DPY30 SDSL IMPA1 PF4V1 PTHLH BDNF LPO ENG RFESD GUCA2B CPLX2 FOXJ2 TMEM132C ENTPD5 PDCD6IP S100A4 ST13 TAGLN2 SPINK4 CD68 EMILIN3 DAPK2 ACAP2 SELP SNX1 NAP1L4 GPNMB VIT ADK NDE1 CD86 AP1G2 ISLR2 S100A9 PDLIM4 ASGR1 CRYGD CHI3L1 ERN1 ARF4 LGALS2 XCL2 CD8A SIGLEC7 IL18R1 INHBA FASN C1orf56 GALNT16 CRLF1 GNLY VWA1 TMEM106A MDH1 TXNDC12 SMAD1 CARHSP1 VAT1 YWHAE LRP10 IL7R CD4 NOTCH1 IL6ST MYO6 EFNA3 MAP1LC3A GSN CTSB ANXA5 DTX3L TFPI2 IFI16 GRHPR CDHR5 HMBS GXYLT1 AKR1B1 FAM20B IL15RA STX8 RIDA OAS1 PLXDC2 SEPSECS PYY FAM3B CD55 TREML1 LRIG3 RTN4R IL22 CCL28 CPZ OBP2B PDGFD ARPC1B UBE2C BLVRB PRSS8 SIRPA TWF1 IGLON5 TBCE IL11RA PSG9 FAP ADAMTS13 MMP13 RCN1 F11 FCRL6 UNC5D MAPKAPK2 PPT1 PCSK2 HSPG2 SCGN ASF1A SELPLG NBL1 NHEJ1 IGFBP7 SCGB3A1 UPP1 CLPS PLXNA4 SMPDL3A EPHB4 SERPINA10 IL5RA FCGR3B PLEK SERPINA4 TTL A4GALT ADA2 REG1B BTN3A3 ROBO1 LAP3 LHB MGP SLAMF6 EPHB1 MCL1 FGG MXRA7 MATN2 ABLIM3 CXCL16 FGFR3 DKK3 GZMB HAGH CFHR4 ARHGAP25 TNFRSF1A GPC6 RRAS2 CA13 B3GNT8 PPIC IFIT3 B3GLCT SRA1 CADM1 FCRL1 UAP1 EREG GHR SCIN RIPK2 TLE5 BPHL CD14 ASAH2 GLYAT PDHX RRBP1 WFDC5 RGS18 MTHFD2 MAPRE2 NPTX1 NOG EDAR SORD HTRA1 STIM1 MARK3 SOST PRPSAP1 CTSD LSAMP PROK2 ELMO1 TNFSF15 PLD3 TMEM132D PCDH10 ULK3 ITIH5 CXCL11 MIF DNAJB12 SF3B4 PPA1 A1BG CNTN1 DEFB104A NMRAL1 IVD NTM SIGLEC14 TYRO3 RARRES1 APCS GC FUT3 PRKCB CLINT1 CNTN4 IL33R SPINK5 PRKCA IGFALS AGRP SAA2 HSPA13 NTF3 CD58 CLIC5 EDIL3 TNFAIP8 VSIR ANGPT2 FABP1 ARHGEF25 NDST1 CARD9 ST3GAL6 NMT2 PRSS3 KLK14 CDH5 EFEMP1 LDHA TINAGL1 GRAP2 CD209 ARL3 MMP19 CYB5R2 CXCL12 FAM177A1 HGFAC SPINK7 MLN EGFLAM SELL USP15 BCAM S100A6 PLAAT2 CALCOCO2 CASP3 GLCE WFIKKN2 MTHFD1 IL1RN EHBP1 NEGR1 CD200 ACAN HBEGF CFD CBLN1 SH3BGRL3 RNASE6 CYRIB TFRC LRRC4C MINPP1 QPCTL TIGIT CTSF SPINT1 CA12 NPNT CHRDL2 PDGFRB AKR1C3 KRT20 REXO2 DBI SIRPB1 GSTA1 GLTPD2 CRYZ ARRB1 CHAD AP2A2 CSK SEMA4A ADAMTS5 MMP7 PELO RAB2B GP1BA GCLM CHST15 UBASH3B NANS TIRAP NCAN REG3G QDPR FABP4 GZMK SAA1 MDK SLITRK3 KIR2DL3 FCMR CRP IGSF8 NID1 OGN IL12RB1 DSG2 RNASE3 PPCS AMIGO2 TP53I3 NAGPA IGF1R LRP11 AIF1L PRPSAP2 SERPINF2 PDCD5 HAVCR1 CD33 CLEC1B TCN1 HSPB1 CHCHD10 ANGPTL1 SERPINB4 CTSO DLL1 CLMP LRRTM2 OXSM CSF2RB LAYN POR AZGP1 LYZ SRL GAA SYK KLKB1 MPO CRISP2 LANCL1 ERO1B MMP2 RELT PROC AHSG SNAP29 CRABP2 SAA4 HSD17B14 VTA1 NME2 PPP1R14A IL16 TLR3 G3BP1 CCL21 PSG4 SV2A DPT GREM2 PTN INSL5 ADH7 CCL16 AMY2B CXCL10 APOBEC3G SIGLEC6 SEC22A ACAT2 AKR1D1 HEBP1 SPOCK3 CST2 FLRT2 NCAM1 DTD2 COL6A3 IDI1 UXS1 APOC1 DLK1 MASP1 PAM GABARAPL2 APOL1 CSGALNACT2 CCM2 IL2RA CPN2 AFM SLITRK5 NOTCH3 UBE2N EPB41 DDT ACOT13 PMM1 TREML2 IGFBP6 CCL7 CTSZ GGH GFER PGLS PGLYRP3 SEMA3C UROS BTD NMRK1 GREM1 LEAP2 PDCD1LG2 ICAM4 TGM4 IL20RA B4GALT7 F13B SCUBE1 CCS SLIT2 GALNT13 CEL CLSTN1 IL2RB NPPB GLB1 UROD PEAR1 CA10 PI3 PLG CLEC4C LBP MAP2K1 APOC3 PRXL2A NPTX2 LGALSL C1orf198 GAS1 SULT1C2 ALPG APOE CINP NRP2 CFI COLEC10 IL9 ENGASE CLEC4G FLT4 SEPTIN11 MGAT1 TSTD1 SERPINB8 GAPDH PPP1R1A A2ML1 RBP1 CRHBP ADH1A PROS1 HDHD2 CRYBB1 NELL1 GLUL IGFLR1 CBR3 MUC16 PIGR CMBL C1RL FAM20A VEGFC ARG1 CLEC11A EFNA5 B3GAT3 SCUBE3 AMY2A TXNL4B PDXK NPTXR PPIL1 INPP5B DTYMK ITPKA IGFBP1 MTRF1L PAK4 FKBP1B PCBD1 MMP10 PXDN EGFR LRRC32 GNRH2 LRP8 LRP12 NMT1 RFK FCER2 SELENOW CCDC126 PTPN9 GOLM1 CX3CL1 A2M TREM2 PPP2R5A COL9A1 CCL3L1 HEXB PDCD6 LGALS3BP S100A2 CTRB1 SIRPG LRRTM4 POGLUT1 NECTIN2 SEMA5A NETO1 IGSF3 SIGLEC1 FSTL3 GP6 TMEM132B PLXND1 HOMER2 SEMA4D FJX1 NTNG1 GLRX COLEC12 PDLIM1 EVL UNC5B PACSIN3 ADGRG1 CCDC80 CD163 MANSC4 ESAM CKMT1A SDCBP2 NCR1 OLFM3 AGFG1 SMOC2 SLITRK1 HAPLN4 KLK7 IL18RAP PUS1 FCN3 ZFAND1 MAN1C1 DLD CR2 OLA1 C5 C1S HK2 CALCB GPCPD1 RBP5 PDGFRA CNP PKLR RARRES2 COCH GMPR2 LMAN2L AGRN OAF DUT MMP9 KCNAB2 CNTN5 ALDOC PLA2G2A REN DNAJB11 CA3 FGFBP1 ENPP6 BPGM NECTIN4 LYVE1 CPB1 HS6ST3 CPOX STX7 HPSE GFRAL TXNDC5 ACE ARL4D SCO2 TFF2 CALB2 COL15A1 B4GALT1 GMFG PIK3CG MAPK9 MAPRE1 SEMA6A IRAG1 CD59 USP8 KPNA6 THBS1 ACY1 ADH1C CCN5 GPC5 VASN IL12B PSME1 DOC2B OMD FER MUSK TRIM3 WFIKKN1 GKN2 DDOST AARS1 SPHK1 LDLRAP1 CHIT1 GPC1 RBP7 FBLN5 MX1 SORCS1 PREP PCDH9 KLK8 ACP5 SPINK2 CMPK1 CAPN2 SIRT3 CXCL5 B4GALT2 NT5E SERPINF1 CASS4 DNAJB4 PLAUR TREM1 MAPK12 PCSK1 SWAP70 HHIP INHBC ATF6 GDI2 CA1 SMPD1 DKKL1 FN1 ALDH6A1 QPCT CCNH PTPRS NCAM2 PGLYRP2 SAR1A MAX RAB2A DYNLL2 LRRC4B HGF NTRK2 S100A7 FAH VAV1 SERPINB5 FGFR1 APOH RBM17 HDHD3 C3 PFKM STARD5 MYBPC1 SULT1A3 HEXIM1 C4BPA PMEL ARB2A WIF1 TF MMAB WFDC1 TNFSF12 CCL5 ADIPOQ RIGI TSG101 CDCP1 FUT5 SIGLEC5 TIMP2 PGP GNPTG ADM2 CTF1 TPST2 CHGB SOSTDC1 FKBP7 NLGN1 SNCA HMGCS2 POMGNT2 TGFBR3 ETFA MTHFS VIM MAD1L1 IL17RA PRG3 NEO1 NSFL1C DBNL CD274 DKK1 ADAM23 C1QC F2 RGMA RNPEP SFTPB HMG20A SERPINA12 UGT1A1 ACP6 GSTZ1 CCL19 ENPEP LCN1 FAIM BOC AMY1A NTN1 PYGL SFRP4 C9 SPON2 CEMIP2 PRCP PSMB1 AKR7A3 APRT KYAT3 AMBP PEBP1 BTC TEC TLR1 AKR1C4 UBE2F BPIFA2 BPNT1 FCN2 BCAN PSG3 PENK BST1 NTN4 SPINT3 MCF2L CTSV KYNU SAT2 CNTNAP2 CCL18 TRIO NT5C2 DHX58 CNRIP1 ECHS1 TG SEMA3G BOLA3 MFAP2 TNFRSF21 TNFSF8 SH3BGRL2 PRSS2 KLK12 HS3ST3B1 CD200R1 JAG1 GCA FGF23 ADAMTSL2 RTP4 BCL10 PTGR1 CFH ANGPT1 CEACAM8 RAD51D PARVA FCRLB COL3A1 ECI2 PCBD2 RAB22A MLYCD FRZB CD48 OMG RMDN1 MFGE8 LGR5 NAE1 CRADD TGM2 FOLH1 FIS1 TIMP4 CILP2

Column: 10519_2025_10233_MOESM1_ESM.xlsx-S18_maternal_effects_pw-Unnamed_1
Genes (1572): DECR2 ACAN AFM FCRLB AKR7A2 RFK ALCAM EFS CD8A NDST1 DEFB104A SLITRK6 CNTFR CXCL1 BTC DTD1 MLN B4GALT1 ITIH3 TMEM132C PTPRS KYNU IHH NCR1 GBP2 MAP1LC3A C1QC IL36R TEC PRDX6 CLN5 TPST2 SMPD1 MTHFS POLM GMPR2 DNAJC17 PCBD1 MYOC SDF2 MRC1 PPT1 MAX CD163 CD4 CXCL6 FH KLC1 UBE2F CCL15 RAB22A SPINK4 PLD3 GSTA1 IFIT3 YWHAE GPC1 CCL22 UROS CPN2 CLSTN2 ARHGEF25 MAPK13 CST3 TNFAIP6 AGT FHIT PTGR1 ELANE APOH OLR1 LYVE1 SERPINA5 YWHAB GSR ACOT8 CPA4 CPB1 IFI16 CHL1 TNFSF13B CCL16 SNX1 AS3MT DNAJB4 ENPP2 FMOD TPSAB1 WFDC5 GMPR KLK10 DPT LRIG3 FGL2 NMB BMP1 FUT8 PRSS1 SUMO3 SLITRK1 SNCA ESAM MMP1 DLK1 RNASE6 CFH ARL3 PCSK9 CD14 SH3GLB2 ACVRL1 SPARCL1 VSIR SPON2 MET HTATIP2 OMG EPHB6 CDH17 PAM GAS1 GALNT3 FCGR3B IL15RA SPARC AKR1C3 NFKB1 DCTPP1 PC THSD1 CHIT1 KLB EDAR CLMP ACAT2 MGAT1 ENPEP ACY1 NOTCH3 IDH1 CNTN1 AP2A2 DOC2B NRP1 DSC2 PLXND1 GDI2 NT5C ROR2 SMAD1 CA11 MINPP1 TNFSF8 SCGN PRCP SVEP1 C9 CRABP2 C1S ANGPTL1 PDE4A GLTPD2 SEMA6B FETUB SIGLEC7 HAVCR1 CXCL9 CRYGD NAGLU CCL19 CXCL11 SAR1A DPY30 SEMA5A INHBC IL16 NT5E GNRH2 UBLCP1 IL9 KPNA6 IL1R2 KIAA1549L CKMT1A BCAN LILRA3 QPCT CARD9 APOA1 MMP9 FBLN5 DPEP2 ST3GAL6 TREML1 FGG SUB1 LYPD3 BPNT1 PPA2 PLCG1 VTA1 GPT DNAJB14 DDC KLRB1 TK2 PSAPL1 RBP7 GZMK FKBP7 PIGR ST13 SV2A PRKCB PLA2G12B INPP5B DSCAM SEMA4A GPC5 LRIG1 TNR POFUT3 LGALSL LGALS2 GREM2 PNP GFRAL NMT2 MANEA NPTX1 HAPLN4 SEMA3C IFNL3 EPHB1 CRYZ PSAP FN1 THBS3 LANCL1 METTL24 CD36 ALAD SMPDL3A CPOX BRSK2 LBP LGALS3 COL3A1 CTSV NTRK3 SERPING1 SERPINA12 SPP1 POFUT1 IL11RA FASN ART4 NTN1 PLOD2 IGFALS CHST4 AKR1A1 PGLS S100A9 IGF1R SEZ6L TARS1 TPP1 CALCOCO2 SMOC1 PPA1 MASP1 ANGPTL3 FLRT2 PNLIPRP1 SIRPA BIN1 GORAB LGALS4 RET SIRPG PLA2G2A MTRF1L CRHBP IGFLR1 CRTAM APCDD1 BTD ARSB HAGH CPB2 RCN1 HAVCR2 FGL1 CTRB1 SULT2A1 GZMB SH3BGRL2 SERPINA11 PPP1R14A CREG1 HHIP GLYAT NNMT OBP2B KLK8 ADGRG1 POGLUT1 OAF FABP2 PSAT1 HRG SCGB3A1 NAGK CLEC3B PPP2R5A COLEC11 SPINT2 PDHX REG1B SLAMF7 SIGLEC6 TGM4 HINT1 ARSA GP5 CTSO CCL7 ART3 DBI TP53I3 MANF OMD MVD KL WBP2 MTMR6 APOA5 SFRP1 SCG3 VIM S100A12 TFF2 GCKR RALB CLEC1B PLAU RAB6B CLEC4G STAT3 PGM1 MFGE8 HTRA1 S100A2 TWF1 REN OPCML NT5C3A NPL CR2 IL18RAP ZFAND1 PEAR1 STAT6 CLEC4C POLI ACE GC IGFBP7 FAS REXO2 FIS1 SOSTDC1 TAGLN2 S100A14 CR1 APRT HMG20A BOC TNFRSF11B LHB SMOC2 B3GAT3 CNTN2 HSPG2 MLYCD IBSP SEMA3G PCOLCE SPINT3 EHBP1 MX1 EREG SNUPN TMEM132A THG1L LDHB TNFSF15 CD274 SELPLG GRAP2 FCER2 KRT5 GLUL TNFRSF1B ACAP2 INSL5 BDH2 RARRES1 SLAMF6 SRGN PEBP1 PCBD2 ICAM5 GNPTG HMOX1 NOTUM PSG7 MAN1C1 FAM171B UBE2C PDGFRA COL6A2 ACBD7 RPN1 SELE SLITRK5 IGDCC4 CTSH PMM1 ATRN NAXE FRZB B4GALT2 GCA PCNP VWC2 ENGASE FGFR1 PAK4 CFI CD55 PENK CBL PPIL1 APOL3 GREM1 RNASET2 CAPN2 TREML2 LILRA2 MAPK3 TREM1 SPINK1 MFAP2 SH3BP2 RIDA NMRK1 RTN4R NUCB1 PARVA F11 ATXN3 IL22 CHST15 POGLUT3 FGFBP1 CA1 CCL23 NCAM2 RMDN1 MMP2 CRLF1 ERO1B AP1G2 COL18A1 IGFBP5 FAM177A1 HSPB1 PPP1R1A IL6ST LILRB5 DHX58 TAC1 WFDC2 CCL21 AIF1L LRP11 KLK3 SAA4 PDLIM4 VNN2 PMVK ENPP5 SERPINB5 DLL1 PRSS8 SCO2 FLRT3 ADIPOQ CNRIP1 MCL1 ASL TXNDC15 LCT FCGR2B IL1RN SLIT2 BDNF CRYBB1 CTSZ FCRL3 ADAMTSL2 ANXA11 XCL2 NECTIN2 NFASC MATN2 XXYLT1 LRRC4B HEXB SPINK5 ASPN ULK3 RGS18 TGM2 GUK1 SBDS FYN CBR3 CASP3 NTNG1 GSS ADAMTS5 CSGALNACT2 STARD5 ANKRD27 TMEFF1 ASF1A IDI1 PRSS27 LYPLAL1 GLIPR1 CRISPLD2 MTHFD1 KNG1 UAP1 REG3G SERPINE1 CRNN AGRN PCDH10 CD68 RECQL SPINT1 ANG SPHK1 POSTN CCL27 TFPI2 RBP5 CCL17 IL2RB LYN FUT3 C1RL IL27RA MATN4 GPX7 SIRPB1 IL10RB DTYMK MMP12 UNC5B RBM17 DLK2 SPON1 BPHL PREP RIGI NSFL1C SIAE AMY2A DKKL1 APCS F2 CST2 CSF1R PPID KLK13 RBP4 ITIH2 NDRG3 CPQ LRRC4C GABARAPL2 PTPN9 HIBCH LCP1 THYN1 VAT1 NID1 SHH GALNT13 ISOC1 CHST12 GSTM4 CELA2A GLIPR2 GMFG AMIGO2 HMBS SERPINB13 TPSB2 DPEP1 SIGLEC5 A2ML1 DAPP1 PSG4 BPGM BID TNC CHRDL2 ASPH LDHC COLEC10 HPGDS ARHGAP25 NUDT2 SAT2 EBI3 CHMP2B PRXL2A CINP EPHA1 DNAJB11 PMM2 MPO CD300A PLXNA1 TLR3 LGALS3BP NTN4 CDON RELT AGRP CX3CL1 KLK14 NETO1 MRE11 ARHGAP45 CCL28 GHR CXCL12 IFNGR2 MFNG MYBPC1 GUSB SOST PLEK ERAP2 HS6ST1 PRG3 GAPDH FBP1 EPHA2 CD5L PGM2 DNAJB12 GUCA2B CHI3L2 CBLN1 PKDCC ROBO1 PDCD5 SFTPB NAGPA VWF MYORG ASRGL1 CTSF ENG CEACAM8 COL1A1 CCM2 NPTX2 GLB1 TBCE ATOX1 DUT ADSS1 SPATA20 FAM162A B4GALT7 MIF ADI1 EIF1AD C6 ECI2 STC1 HBZ PHPT1 PYGL CHST11 GLRX HPCAL1 GLCE SELENOW SEMA6A NHEJ1 HYAL1 GZMM TG BOLA3 NRCAM NTM CLPS IL1RAP SPOCK2 H6PD RSPO1 CA3 SHBG TAX1BP3 SULT1A3 AKR1C4 CD300C C1QTNF5 BST1 BCAM CACYBP VASN LY9 UGDH PTN SPINK2 AGFG1 APOC1 TXNL4B VWA1 GPNMB SIGLEC12 CFHR2 COMT ITPKA PRPSAP1 EFNB2 NTRK2 STAMBPL1 RTN4IP1 LRP12 LARGE1 TREM2 HS3ST3B1 REG1A IL17B A2M DKK3 IL20RA TIMP4 PDCD6 GAS6 GFER SELP SRA1 AGAP2 A4GALT ROBO2 HK2 LRRTM4 C7 CNTN4 HNRNPAB LRP8 LMAN2L CCL18 CLEC11A ALDH3A1 APOC3 DNAJA4 PLG CNPY3 DOK2 CCS DLD RAB2A PTHLH NAE1 FAM234B LEAP2 PLA2G7 C1orf198 ECHS1 VWA2 HSD17B14 SFRP4 NUDT5 ADAM22 COMP ADGRE2 ASGR1 NIT2 GLRX2 THBS1 RAD51D MAPRE1 WFDC1 NELL1 TNFSF12 CD72 CTSD MAN2B2 CD86 DEFB1 NLGN2 SOD3 TNFRSF19 ISG15 UROD FAM3D ENO2 LUM SNAP29 FAIM PSMB1 FBLN1 NT5C2 FOLH1 IL6R CFHR1 SERPINF2 ALDH6A1 STX8 CCL3L1 ARFIP1 PLAT MAD1L1 RFESD NDE1 IL1R1 SDCBP2 TIGIT HGF LGMN EGFR IFNLR1 RSPO4 CA12 BMPER HABP4 RRBP1 ATF6 PCYOX1 SCARF2 TF S100A6 COL6A3 NPNT MCF2L FGR CARHSP1 CCL5 LMAN2 C3 PROC NRP2 FSTL3 FGFR3 SERPINA9 GLO1 MXRA7 TCN2 WFIKKN1 AKR1B1 ZYX NTF3 PSME1 FABP1 IDI2 CD58 PGP JAG1 ASAH2 AMBP PLAUR NAP1L4 ENTPD5 CPXM1 ALDOC RIPK2 DARS2 UXS1 UPP1 NME4 LILRA5 CLIC5 KIT C4BPA LAYN SPHK2 REG4 LEFTY2 UNC5D THBS2 AHSG MESD CRELD1 SWAP70 PACSIN3 CCN4 GP6 PLXNC1 GZMA RARRES2 FTCD COLEC12 IL17RD WIF1 VIT KDR CPM DCLK1 RABEPK MSMB JUND DBNL BTN3A3 NPPB CSK IGFBP3 ANTXR2 DMKN B4GALT6 EPHB2 TTL APP IGFBP1 FAM20B WARS1 PSMB4 LCN1 PPCS CHGA COL10A1 COL2A1 ADK KLK7 SPART CAMK2D APOA4 STX7 PRSS57 IL7R SERPINA10 FAP CD160 CST7 IMPA1 ACYP2 CYB5D2 PLA2R1 HGFAC CPNE1 MUC16 CCL4L1 MANSC4 PSG5 CBR1 ENTPD1 MTFR1 CACNA2D3 TEK APOL1 NBL1 BLVRB FGF23 LRRC32 MATN3 NMT1 RPIA MAPK12 ACAA1 HBEGF CXCL5 GSTM1 INSR PDGFRB CCDC80 IFNAR1 RETN INHBB TCL1A CCN5 CHI3L1 ENPP7 ANXA2 C5 PDCD1LG2 RNASE2 ADH7 RRM2B OLA1 ZG16B APOB CFD PARK7 PF4V1 ADH6 CHCHD10 ADAMTSL1 RNPEP NUDT9 PDK1 BPIFA2 GSTZ1 CRAT SERPINA4 SERPINB1 NME2 PTPRU NT5C3B ARL4D ST8SIA6 LGR4 ARRB1 PPFIA1 OLFML3 OLFM2 CRADD CHGB CD59 PSG9 F5 DNER MAP3K3 GKN2 GGH NQO1 B3GLCT EFEMP1 COCH TIMP3 PDLIM1 RAP1GDS1 CTSE NRXN3 GXYLT1 NEGR1 SORD ARB2A ENDOU LDHA PDGFD HBQ1 MMP8 BCHE KRT1 BPIFB1 CRIPTO RAB21 DNAJC30 CA10 MDH1 LTF ALPG PLEKHA1 SCIN EPHA4 FAH SEC22A ETFA DDOST TYRO3 CYRIB CLSTN1 NSF NT5DC3 OLFM3 GRN CSF2RB UBXN2B TGM3 SCARF1 HSP90B1 GPCPD1 DKK1 CCDC126 SEPTIN11 CDCP1 IFNGR1 TALDO1 ADM2 PTPRJ COL9A1 SLPI CPLX2 F7 ABL2 MDK ESM1 GFRA2 HSPA13 LOXL3 CST6 AZGP1 IL12B MMP7 TNFSF14 DSG2 SERPIND1 SDSL FGFBP3 RAB31 DUSP28 RAB2B SPINK7 DDT ASIP PKP2 HDHD3 LAP3 CNTNAP2 POR PDE3A C1orf56 NOG GAA UGT1A6 DEFB4A TGFBI APOBEC3G MTHFSD ITLN1 G3BP1 OGN PGLYRP3 CD48 ADA2 MMP10 ST6GALNAC6 EMILIN3 SCUBE1 FKBP1B TMEM106A PDE5A GALNT16 PFKM SH3BGRL3 PDXK KIAA2013 PXDN KLK12 FGFRL1 LIMA1 PLEKHA7 PTK7 DTX3L TMEM106B TFF1 CDH5 B3GNT2 TLE5 PLTP IGFBP6 C1R LGR5 DARS1 ITPA UNC5C LINGO1 HS6ST3 CREB3L4 EFNA5 FOXO3 CDHR5 CADM1 EFNA3 CLINT1 LILRA6 EGLN1 TWSG1 FOLR3 GOLM1 GSN NAPG TIE1 ADGRF5 FJX1 PRKCSH MAPKAPK2 COLGALT1 MYO6 BMP7 SIGLEC9 LRP10 MGAT2 METAP1 THBS4 RGMB RBP1 CNDP1 ADH1C MANBA SORCS1 NLGN1 PLAAT2 TNFRSF6B CETN3 FCRL4 FBP2 EGFLAM LDLRAP1 ITIH5 CXCL10 FLII PRMT3 CAMP PELO ADAM23 CA13 FCRL1 TINAGL1 FAM3B CST4 CPLX1 NPPA GNLY FGF2 IL17RA FOXJ2 PIK3CG CD200R1 LSAMP FCGR2A TNFAIP3 MYOM2 PLCG2 DTD2 CERT1 TLR1 CA8 PXYLP1 CST5 SEMA3E PLOD3 EIF2B1 SYK SIRT3 CNTN5 IL5RA LRRTM2 BPNT2 CNP EPHB4 IGLON5 KRT20 SHMT1 S100A4 NISCH HDGF PUS1 PGLYRP1 KREMEN1 CD200 S100A16 ICAM4 PCSK2 QPCTL PI3 GNPNAT1 MTPAP CNN1 SCUBE3 CALCB MBL2 GRAP MAP2K3 TFRC TRDMT1 SEPSECS IDO1 AKR1D1 FCMR ARF4 ALDH2 MPPED2 TRIM3 HP ACADM CMBL PKLR C1QTNF9 IGF2R POMGNT2 CEL TFF3 BCL10 ERN1 AMY1A ITIH4 VEGFC UCMA SFTPD IL18R1 SULT1C2 CYB5A REG3A RRM1 PDIA5 CD46 SERPINA1 CYB5R2 SNX8 TXNDC12 APMAP HDHD2 VPS26A GSTM3 TIMP2 AKR7A3 MUSK LIPN FCN1 APLP2 GLRX3 MAPRE2 ALDH1A1 MOB1A DYNLL2 DNPH1 TIRAP ENO3 NMRAL1 MTHFD2 SF3B4 LAG3 PIP C1QL1 F10 PGLYRP2 UGT1A1 RPS6KA1 ARG1 CRTAC1 APOE ELMO1 CD209 ROR1 ICOSLG NAAA RTP4 RRAS2 SAA1 SRL SAA2 CD33 CRP NANS AARS1 PECR PRSS2 TLL1 OXSM PROS1 KIRREL2 HGD IVD FKBP2 EPB41 CMPK1 HEBP1 CALB2 NPTXR ENPP6 MFAP4 FCN3 RNASE3 FAM20A A1BG TCEA2 NCF1 PTEN VEGFA MMAB WFIKKN2 SERPINB8 OXT MDGA2 KCNAB2 USP8 CCL11 TMEM132B IRAG1 ACOT13 GNMT SIGLEC1 RSPO3 LRPAP1 ERLEC1 CDNF MSMP ACBD6 PMEL HTN3 GPC6 TSG101 GCLM NECTIN4 UBASH3B CEMIP2 LGALS8 IRF3 CROT PRSS3 ADH1A APOF KYAT3 PDCD6IP NCAN GDF7 DCXR FCN2 PF4 SECTM1 PRKCA LCN2 QDPR LPO MDGA1 ISLR2 UBE2N PLXDC2 MAP2K1 FCRL6 TSTD1 IL2RA STIM1 PLXNA4 IL22RA2 HEXIM1 SMAP1 EPO CCNH ENTPD6 CILP2 MAPK9 MGAT4B SEMA4D ABLIM3 MAGI2 GATM OLFM1 TRIO C1QTNF3 EPHA10 COL28A1 DCTD OAS1 PRSS22 ANGPT2 LIFR ANGPT1 GRAMD1C PATE4 GSTP1 TNFAIP8 MRC2 NOTCH1 TMEM9 VAV1 CASS4 FUT5 CCDC134 CST1 PRPSAP2 SCARA5 DEF6 MMP19 PROK2 CHAD PYY AMY2B PPIC F13B IGSF3 ST3GAL1 GP1BA PDGFRL TCN1 CBLN4 LGALS9 CPZ LEPR CXCL16 ATP1B2 ANXA5 TXNDC5 LAMC2 TNFRSF1A INHBA TNFRSF21 GIP PCDH9 GRHPR GDF15 RHOC TMEM132D CA6 LECT2 MMP13 FER CHST9 HMGCS2 CFHR4 SLITRK3 CCL14 APEX1 HEXIM2 IGSF8 ISCU RGMA FTL NCAM1 GSTO1 EDIL3 VOPP1 MGP ERBB3 FLT4 FABP4 MARK3 NID2 HSF1 ACP5 FSTL4 PLXNB2 TGFBR3 IGLL1 LYZ ARPC1B SERPINB4 B3GALT6 KLKB1 ADH4 EPHA5 USP15 GFRA1 KLK11 CTSB ALKBH3 NEO1 ACP1 EVL DAPK2 HPSE IL12RB1 CAPG CAT CD7 SELL HAPLN1 PPIE MSR1 GBP1 ANXA4 IRF2 CSRP1 SIGLEC14 SERPINF1 COL15A1 ADAMTS13 FAM151A

Column: 10519_2025_10233_MOESM1_ESM.xlsx-S19_paternal_effects_pw-Unnamed_1
Genes (1537): SIGLEC14 COL15A1 AP1G2 CNPY3 EGLN1 XXYLT1 BCHE TPST2 SNUPN MSR1 LDLRAP1 CD4 GSS FCER2 TIMP4 RSPO3 DARS1 LGR4 MGP VEGFA DEF6 SERPIND1 KLRB1 HS6ST1 NPTXR BPI ITIH5 ASF1A GZMB C4BPA MAP2K3 SERPINA9 PLXDC2 PRPSAP2 ANXA11 SAA2 POMGNT2 XCL2 LAMC2 CHI3L1 IGDCC4 TIGIT TIRAP PGP TAGLN2 ADA2 TMEM106A LRPAP1 DDT PDHX CST2 UGDH MFNG TNFAIP3 COL2A1 MMP12 CD200 HMBS REG3A CPNE1 DYNLL2 RRBP1 APCDD1 GAA SERPINB13 BST1 DNAJB14 PYGL S100A16 RSPO1 FRZB PELO PREP BCAM LCN1 TFF2 SCARF2 REN PRSS2 TNFSF13B DCXR PAM MANF INHBB PSG5 FCGR3A SFRP1 PKDCC LRRC4B ECI2 EBI3 CMPK1 TWF1 LEFTY2 SPINT1 NBL1 DPEP1 SCIN SPON1 C1orf56 BCL10 CCL19 BCAN ZG16B SULT1A3 PGLYRP2 LRIG1 BMP7 ADAMTS13 APEX1 EFNB2 SCUBE3 PLAUR CNN1 UBLCP1 BIN1 CHGA HYAL1 TNFRSF1B SLITRK5 LCT DKKL1 LGALS3BP NOTCH3 LRRTM2 SEPSECS NLGN2 CHCHD10 F13B CFHR2 PGLYRP1 OLFM2 PARVA ANTXR2 MSMP CCL17 CD200R1 ALDH2 APOA5 FAS MIF GLIPR1 FAP CRYBB1 ESAM CRIPTO CCN4 QPCT KIAA1549L CNTFR NT5C3B NRXN3 RTN4IP1 CA6 TGFBI HAVCR1 CD59 NTNG1 VWF PI3 PCSK9 DCTD VPS26A ARHGEF25 FTL PATE4 NCR1 GHR CD209 SYK DLK2 TFPI2 FCRL4 CXCL16 CFHR4 PDCD6IP GNLY FGR CD160 PDCD6 DMKN PF4V1 SAR1A DEFB104A ICAM5 NTF3 CA12 PDIA5 IL2RB PPFIA1 GNMT CCL21 ITPKA CLEC4G GNPTG CTSB SPINK1 PLOD3 ATOX1 ARL4D GSTM1 LOXL3 MVD CDNF EPHA1 CNTNAP2 CREG1 CPQ PPP1R14A IL18R1 ACBD6 MINPP1 UAP1 NOG ARSB SLIT2 GPCPD1 EIF2B1 FAM171B LYZ CCDC80 PDE5A C3 EGFR NPTX2 ASRGL1 FABP4 GLO1 MAPK13 CLN5 DNPH1 SOST POGLUT3 DPT IFI16 NAGPA IL12RB1 CHIT1 TFRC FCRL6 CST1 CFI CA10 SEZ6L CSK PSMB4 EPHA10 PLTP MMP2 PSME1 ATF6 SLITRK6 CTSH B3GALT6 EPHA4 CTSV APOF SPON2 NISCH ACY1 SPARCL1 SPINT2 VEGFC CRTAM MFAP2 TPP1 PROS1 SPART HTRA1 SEC22A IGFBP6 IDI1 PRSS27 TPSB2 IGFBP3 SNPH LECT2 CD5L AGRP GALNT3 NPNT PRG3 CROT UBE2C AGT ROBO2 C6 ALPG SCARA5 EGFLAM LGALS3 GP6 BTN3A3 MDK FAM151A SIRPA PCYOX1 TNFRSF6B LCN2 LYN PDK1 IGFBP7 ANG POFUT1 GSTM3 LILRA3 RFESD KLK14 MAP3K3 ERO1B MSMB DBNL EPHA2 APOA1 PENK VOPP1 ACAP2 LILRA2 DUT FCGR3B PSAP LAP3 GABARAPL2 NMRK1 KREMEN1 POLM PLXNA1 IL10RB NUDT9 YWHAB PCDH10 CCDC134 NRCAM PACSIN3 THBS1 CNDP1 HDHD3 KDR PRSS8 AARS1 EFNA3 CCL28 SLPI SPINK4 APRT GPNMB COLGALT1 OLR1 SELP NECTIN2 IGF2R TREML2 CD86 TCL1A NUDT2 GFER VASN ST3GAL1 FGF23 COL10A1 CBLN4 LPO PTPRU ACADM TLR3 GLRX2 C1QC NFASC RGS18 BMPER SAT2 GXYLT1 MOB1A INSR TMEM9 UNC5D CYB5A KPNA6 RRM1 SMAD1 ALCAM F7 ST6GALNAC6 OMD HS6ST3 KIAA2013 CD300C RAD51D SLITRK1 SOSTDC1 ITPA COMT PROC BRSK2 LRRC32 COL3A1 VWC2 CXCL10 CTRB1 AKR1B1 CLEC1B THG1L MATN3 PPA2 ADAM22 AKR1D1 MAP1LC3A CTRB2 GLRX3 HK2 AKR7A3 MESD GC FOXO3 ANKRD27 HTATIP2 LBP IL2RA CR1 GIP PCDH9 LTF PMM2 PGLS PRCP C1QTNF9 CD109 VIM NCAM1 TGM4 CRABP2 FUT3 PIP GREM1 UNC5C WIF1 CASS4 RIPK2 ELMO1 METTL24 PKP2 IRAG1 ICAM4 RBP4 RAP1GDS1 TXNDC15 HGD FAM20A ENTPD5 RNASE3 MMP9 TREM2 SMOC1 IFNL3 ADH4 PTPN9 TYRO3 NDRG3 NDST1 FCMR UBXN2B PEBP1 VWA2 CTSF CDH17 GPC1 MATN4 COLEC10 BPNT1 NAP1L4 RRAS2 KLK12 FBLN1 CD46 STAMBPL1 IGFLR1 FHIT ARL3 NOTUM ADSS1 HGFAC CFD KIRREL2 CPM S100A9 SPHK1 LSAMP CCL16 SIRPG ASPH CERT1 WFIKKN2 TMEFF1 ADH7 SDSL FCN1 SERPINB8 SH3BP2 CPOX IGSF3 NPPB CCN5 LGALSL TMEM132D IL7R EDIL3 CD14 NPL B4GALT7 HAPLN1 USP15 LYPLAL1 HMOX1 HGF CCL27 NT5DC3 MAPK9 CRADD APOL3 UNC5B CREB3L4 IRF3 CST5 FAH CRYZ SEMA6A POR ISOC1 SPINK5 CLPS S100A2 SERPINA12 BLVRB MMP19 C1QTNF3 NME4 KLC1 ENDOU INHBC SFRP4 MTHFSD PLEKHA1 SCGN ALAD TINAGL1 AGRN KLK10 MUC16 WFDC1 GP1BA ASIP CST7 LRRC4C TFF3 GSTA1 OLA1 MYO6 IMPA1 SF3B4 NUDT5 RAB21 DCLK1 AZGP1 CCL22 LIMA1 AMBP RGMB FCGR2B CHRDL2 SIGLEC1 CYB5D2 STX8 MDH1 PSMB1 LCP1 GRHPR GZMA TXNDC12 ISCU PKLR PLA2G2A NANS CD48 PDLIM1 KLK8 FH TIMP2 CHST15 ASPN REG1A ITIH2 APP GGH A4GALT PLXND1 FAM162A ROR1 GAS6 GUK1 MGAT1 LGALS4 NEO1 PLXNA4 KLK13 SRGN SCG3 ART3 EPHB1 PRDX6 GNRH2 ERBB3 BPIFB1 GATM MTPAP CRLF1 MAD1L1 CD72 MASP1 MXRA7 IL16 ACP1 FGFBP1 FSTL3 APMAP PLOD2 ATXN3 CALCB ARSA CA1 SEMA5A PSG7 ANGPT1 LY9 UGT1A6 FGFR3 RTP4 ERLEC1 ADGRE2 IGFBP5 STAT3 CAMP PLA2G12B NHEJ1 PLXNB2 F2 LYPD3 PUS1 B3GNT2 TBCE SELE PLAT APOC1 CXCL12 CST4 HMG20A SAA4 DOK2 TSG101 PF4 HBEGF TLR1 TALDO1 GALNT13 AKR1C3 ADAMTSL2 SPHK2 STARD5 APOE TXNL4B GFRA1 GDI2 LILRB1 SCO2 DPY30 CARD9 NRP2 BDNF PNLIPRP1 AMIGO2 ARRB1 FGL1 RPIA MAP2K1 SBDS LYVE1 PMVK GLCE SNCA ADIPOQ LILRA5 TLE5 OBP2B S100A4 MAGI2 RNASE2 SERPINE1 IDI2 PPIL1 ISG15 UGT1A1 POSTN ALKBH3 CD55 FGFR1 ARF4 LRP10 CPLX1 NCAN ENPP2 PDXK MDGA2 ECHS1 ABLIM3 CNTN4 FKBP1B ACP5 ENGASE TF SERPINB4 KIR2DL3 HS3ST3B1 RBM17 PLG FAM3D NTN1 CRISPLD2 EPHB2 TARS1 IL15RA PTEN MAPRE1 PLA2G7 HEBP1 B3GLCT EFS DLK1 CEACAM8 TNFSF15 ACE GSTM4 ISLR2 FGL2 RFK EMILIN3 POFUT3 APOB RARRES1 HMGCS2 SPINT3 CSF1R SIGLEC9 DHX58 NID2 SERPINA5 IFNGR2 KRT5 OAS1 NT5C GAS1 DPEP2 FOLR3 TTL CBR1 STC1 ELANE CHST4 IL36R GPC5 RABEPK EIF1AD ETFA GLYAT FOXJ2 SRL CCL18 F11 MYORG NTRK2 CLEC11A ROBO1 APOBEC3G TNFSF8 APLP2 EPHA5 MATN2 SERPINB1 MTHFS BOC FAM3B CCL3L1 DTYMK PDE4A ATRN DDC C1orf198 NSFL1C LY75 GCLM ERAP2 SHH HBZ SDF2 COL9A1 ENPP6 CTSZ HSD17B14 CMBL TIMP3 CD274 HEXB C1QTNF5 TNFRSF11B REG3G PTK7 IGSF8 C7 TEC RPS6KA1 ADGRF5 HPSE IL1RN G3BP1 NAXE TGM2 GP5 DSG2 LRRTM4 AP2A2 PPCS MCL1 COLEC11 ADK GZMM NLGN1 GLIPR2 HEXIM1 C5 GREM2 EPHB4 CA11 NT5C2 HTN3 STIM1 WFIKKN1 VTA1 TMEM132B FLII MAN1C1 PPP2R5A HPGDS CRP AMY1A CLIC5 FABP1 PCBD1 SPP1 PRSS3 IL22 LMAN2L PHPT1 CCL11 SOD3 PDGFRB NELL1 COL6A3 RET DLL1 SIRPB1 SIGLEC12 NQO1 NME2 COCH TEK ENPEP KLK3 CBL CTSO IVD FAM20B SPATA20 SLAMF7 IL22RA2 GALNT16 OGN ACAT2 ANXA4 DDOST SEMA6B RGMA SERPINA1 BDH2 GNPNAT1 TGFBR3 SPOCK2 PC DAPK2 TRIO C9 CXCL1 TNR SERPINF1 SNAP29 CXCL6 HBQ1 REG1B LEPR ABL2 CR2 RPN1 UBE2N PLAU DTD1 MLN CARHSP1 NSF PMEL HAPLN4 ENO3 OPCML LGALS2 KYAT3 CSGALNACT2 S100A14 FBLN5 BPIFA2 ARHGAP25 CXCL9 GSTP1 IL5RA FAM177A1 SLITRK3 LILRA6 ENTPD6 CRISP2 DTX3L CNTN5 SH3GLB2 APOL1 PLEKHA7 THBS4 ERN1 IL1R1 MGAT2 HDHD2 CPB2 MYOM2 MYOC ICOSLG BPGM PPIE DKK1 PDGFRA CRELD1 CTSD SERPINA4 GORAB AGFG1 IRF2 SORD CALB2 DSC2 CELA2A CRNN AGAP2 RBP5 ANGPTL3 B4GALT1 CPZ PRSS57 CPLX2 PTGR1 CD58 CXCL11 CSRP1 SDCBP2 HSPA13 CFH DECR2 HIBCH CDHR5 SFTPB FGG LDHB FUT8 NT5C3A LMAN2 MMP7 FAM234B ENO2 MCF2L PGM2 DLD PSG9 CASP3 SIRT3 CRAT ZYX THBS2 RIGI OLFM1 TREM1 PTHLH TREML1 PRXL2A VIT MARK3 CHMP2B ALDH1A1 EFNA5 FLRT3 SECTM1 SEMA4A ADAMTS5 ITLN1 MRE11 ACYP2 NFKB1 HP POLI PEAR1 MPO MTRF1L GMPR2 KNG1 QPCTL AKR7A2 SUMO3 RETN IFNLR1 LRP8 GSTO1 GPT IGLL1 IFNGR1 A2ML1 CAPN2 RIDA LRP12 NIT2 CBR3 FYN TMEM132C CX3CL1 SUB1 CRYGD FLT4 NPPA SIGLEC5 JAG1 INSL5 CXCL5 APCS SMPD1 OLFM3 NAGLU IDO1 PLCG1 FBP2 ASAH2 GSR HSF1 CACYBP GKN2 MTFR1 WFDC2 LIPN LANCL1 ADH6 SEPTIN11 NETO1 NNMT SCUBE1 MRC1 UCMA SIGLEC6 FJX1 MAX ART4 LDHC CHST9 ESM1 MTMR6 MET AS3MT MAPKAPK2 ADGRG1 ULK3 PXYLP1 KCNAB2 MAPRE2 PFKM IL1R2 FOLH1 KL PTPRJ FGF2 PRSS22 CDCP1 ADAM23 EPO B4GALT2 EFEMP1 GRN AHSG RAB6B FASN RNASE6 TCN2 CPB1 PCBD2 APOH TNFRSF1A BTD PPID PDLIM4 CHST12 HNRNPAB TK2 PRKCA VAV1 NECTIN4 CHI3L2 COL1A1 NOTCH1 CD300A SMPDL3A HSPG2 NMT1 CCL15 HAVCR2 RARRES2 IFIT3 IL17RD ENG CACNA2D3 IL11RA SERPINF2 BTC THYN1 FCRL1 CRTAC1 MLYCD TGM3 KLKB1 DNAJC30 BOLA3 RTN4R LGMN S100A6 RBP1 ANGPT2 IL6R FIS1 ADH1A COL28A1 PSAT1 A2M S100A12 CCL5 INHBA LGALS8 CETN3 TNFRSF19 MYBPC1 ANXA5 PLCG2 ACAN AKR1C4 LRIG3 DNAJC17 GPX7 FER WFDC5 LILRB5 FCRLB CLEC3B HABP4 FUT5 PDGFRL SLAMF6 LRP11 THBS3 RRM2B SH3BGRL3 CADM1 ACAA1 MFAP4 ACOT8 PDCD1LG2 IGFBP1 SIAE NPTX1 UBASH3B LARGE1 CAPG PCOLCE NCF1 EVL PDCD5 DTD2 IL27RA CCL4L1 TSTD1 TNFAIP8 PCNP FLRT2 CNTN2 MAPK12 SMOC2 ADH1C FCGR2A PMM1 IL6ST DNAJB4 TNFSF12 CPA4 PLD3 FMOD FCN2 UXS1 CD8A CD36 GPC6 TAC1 GUSB DNAJA4 UROD FSTL4 GBP2 CCL7 ALDOC GLTPD2 RAB2A MGAT4B MUSK GSTZ1 PTN MMP10 MTHFD1 GBP1 FKBP7 MANBA RNASET2 KIT CILP2 EPHB6 CHGB BID CCDC126 COMP NMRAL1 LHB LAYN RAB22A KLK7 MRC2 NTRK3 SNX1 SHBG USP8 DUSP28 PYY DKK3 CLEC4C ASGR1 PLEK VAT1 SV2A APOA4 CD68 EDAR SRA1 CTSE ARG1 SELL IBSP ADM2 LGALS9 CLINT1 KRT20 HHIP CLSTN2 SH3BGRL2 SERPINA11 OLFML3 TNFSF14 QDPR GLB1 METAP1 COL18A1 CHAD FBP1 IL20RA CLSTN1 IGFALS ARPC1B INPP5B MMAB C1R CDH5 ACOT13 RAB31 NT5E ARFIP1 CD7 B4GALT6 PDGFD CAMK2D BMP1 LEAP2 PGM1 CST6 GLRX CLMP EHBP1 GCKR AMY2B NEGR1 PECR PRKCB ENPP7 GDF7 PPP1R1A CCM2 SULT1C2 POGLUT1 FGFBP3 LAG3 ROR2 SWAP70 OXSM ZFAND1 GOLM1 APOC3 GFRAL OAF OMG PTPRS FKBP2 CCL23 AFM RAB2B PRMT3 GRAP2 TLL1 NTM FTCD PLAAT2 PIK3CG HPCAL1 ANGPTL1 CCNH CA13 SELPLG IL9 TCN1 THSD1 ANXA2 BPHL KYNU ST13 COL6A2 KLB PPT1 ACBD7 DCTPP1 IDH1 TCEA2 CD33 CNP NTN4 RSPO4 SPARC C1RL NAPG NMT2 AIF1L F5 C1S IGLON5 MANEA SAA1 TXNDC5 DBI CHST11 EREG GUCA2B RCN1 NDE1 KRT1 PCSK2 CCS TNFRSF21 FCN3 FN1 MFGE8 RBP7 TMEM132A OXT CAT ENTPD1 STX7 COLEC12 RHOC ARHGAP45 UBE2F CEMIP2 MAN2B2 SEMA3G JUND ACVRL1 IL1RAP SELENOW TFF1 CRHBP LINGO1 B3GAT3 AMY2A CDON SIGLEC7 MDGA1 WARS1 NAGK SEMA3C YWHAE FETUB GLUL TMEM106B TAX1BP3 RECQL CD163 PRSS1 NID1 SORCS1 VWA1 MMP13 TWSG1 ST8SIA6 MTHFD2 PXDN FGFRL1 HAGH GZMK SVEP1 CSF2RB DNAJB12 SULT2A1 VNN2 GCA HEXIM2 MAPK3 PRKCSH DNAJB11 A1BG H6PD SCGB3A1 PROK2 EPB41 F10 IL12B FAIM UPP1 CALCOCO2 IGF1R HDGF TRDMT1 DNER PARK7 DEFB1 RELT GAPDH CST3 SPINK7 PSG4 PRPSAP1 LDHA PSAPL1 WBP2 MANSC4 TG CNTN1 UROS DOC2B ALDH6A1 MMP8 CYRIB IL17B CNRIP1 ARB2A PGLYRP3 GSN TRIM3 PLXNC1 SERPINB5 VSIR IL17RA DARS2 IHH CPN2 CEL PPA1 NAAA PNP NRP1 IL18RAP IFNAR1 GFRA2 SEMA4D PIGR MX1 KLK11 NAE1 GMFG MPPED2 NCAM2 DAPP1 RALB REXO2 REG4 LGR5 CYB5R2 CKMT1A RMDN1 RNPEP PAK4 TP53I3 CHL1 SPINK2 SERPINA10 PPIC CINP HINT1 NPW ASL ATP1B2 ADI1 DSCAM
